Paper: PMC10559748
Gene lists read by software from the paper's tables and supplementary files (Rummagene). Names were converted to human gene symbols, whatever the organism studied; row order is not kept.

Column: main.nxml--Gene_name
Caption: Master Mix (Tiangen, Beijing, China). Three replicate wells were set up for each reaction. **Table 1**  RT-qPCR primersGAPDHEP300CREBBPSRCHSP90AA1CBLTP53PIK3R1EGFRESR1
Genes (10): CBL CREBBP EGFR EP300 ESR1 GAPDH HSP90AA1 PIK3R1 SRC TP53
